Paper: PMC11931898 (part 2 of 2)
Source: Rummagene, which extracts columns of genes from supplementary tables. Genes are given as human symbols even where the study used another organism, and not in the table's order.

Column: rmdopen-11-1-s004.xlsx-ATA_b_vs_HC-initial_alias
Genes (246): NUDT21 VDAC1 CALM1 HYOU1 TAGLN TOP2B HSDL2 SDCBP ALB RPS15A RPL12 CTNND1 STOML2 ILK ELOC MSN H2AC7 CLIC4 SQOR DNAJC13 RPS26 PML PLCG1 PTMA BRK1 CYB5R1 SNRPC AGPS UCHL1 CD44 EDIL3 ABCD3 RPS7 PDIA6 CIAPIN1 EEF2 COL1A2 GLUD1 ZRANB2 FDXR CAP1 ANXA2 MBNL1 HSPA5 RPS18 FUS HIP1R ETHE1 HSP90AA1 ACTN4 CLINT1 SCP2 VASP DSTN IDH2 HSPG2 RPL3 HSD17B4 HSPD1 DCD PSMC3 CSTA HADHA HNRNPM C3 GC SLC25A11 A2M PECAM1 AP1M1 WBP2 RHOA H2BC9 PRDX6 ABCF2 TPM4 ATP1A1 ATXN2 NSUN2 EMC7 GLG1 NOMO2 HNRNPC ATP6V0D1 CPT1A PIP4K2A RPN1 GALE RAB8B PLG DBI DECR1 SSR4 AFG3L2 RPS19 SEPTIN8 ITGA2 HMGB2 ADAM15 SH3BGRL3 NME2 HBA1 H2AC14 AFP TPP2 FN1 EMC1 DENR RPS11 LMF2 ATP2A2 NONO TMEM165 CAV2 AP3S1 FHL3 U2AF2 UBQLN2 TSPO MYH9 GSTO1 ARPC3 NDUFV2 UQCRC2 CHMP1A LDHB UQCRC1 SMARCC2 NCEH1 MGST1 PLS3 LSS MOGS RPL24 PBXIP1 HMGB1 SFN KRT13 DAD1 APOC3 TSPAN6 VDAC2 MDH1 TBCA RBM3 HP1BP3 PPIA RDH11 H2AC6 PNP MBOAT7 YWHAH PLOD1 RAC3 ERAP1 CCT2 NME1 PA2G4 YWHAZ ACTR2 ANXA3 PGAM1 PSMD8 RPS21 CKAP4 IDH3A FHL2 ATP6V1B2 AHSG UBE2K MT-ND5 TPM3 YWHAE YTHDF3 TAGLN2 SNRPB2 HSPA1A MLEC EEF1G UPF1 PSMA6 RPS24 EZR APMAP TPM1 HSP90B1 LPP TUFM TRAP1 NDUFA7 MAGOH UQCRFS1 ESYT1 NIPSNAP3A H2AC21 PTTG1IP MAP1S GLOD4 RPN2 UBQLN1 STRAP SFPQ SYNCRIP ERGIC1 PAFAH1B2 ACTN1 RPS15 EIF5A IKBIP ACSL3 THYN1 PRDX4 COMT SFXN3 AKR1B1 TPM2 ITIH2 SUCLA2 RPS25 CYB5B RAI14 SRP9 PPP5C MYH10 RDX ERGIC3 ATP5PB H2AX SARS1 SUCLG2 HM13 HSD17B12 COX17 TGM2 PDHA1 VDAC3 ATP5PD MTCH2 BCAP31 HEBP1 RPS27 ITIH3 RHOC SEC62 CAT GALNT2

Column: rmdopen-11-1-s004.xlsx-ATA_b_vs_HC-converted_alias_ENSEMBL_ID
Genes (244): RPS19 RPS27 PLCG1 HIP1R MYH9 MBNL1 UBQLN2 CTNND1 UBQLN1 RPL3 EIF5A ATP5PD TPM4 ERGIC1 SMARCC2 UBE2K FHL3 CSTA STOML2 RDX IKBIP HSPA1A GLUD1 NCEH1 UPF1 APMAP SARS1 YTHDF3 RPL24 FUS C3 ATP6V1B2 CLIC4 PRDX4 TSPAN6 ATP5PB RBM3 VDAC2 CIAPIN1 H2BC9 EMC7 ITGA2 MAGOH CYB5R1 EMC1 RPS26 NDUFA7 ATXN2 MDH1 TSPO ACTR2 BCAP31 NDUFV2 CCT2 PIP4K2A PGAM1 PSMA6 COMT HMGB1 DECR1 SNRPC SFPQ PECAM1 WBP2 TBCA PML YWHAZ GSTO1 RDH11 TAGLN2 PLOD1 H2AX SLC25A11 TGM2 DBI PDIA6 ATP2A2 ARPC3 MBOAT7 HEBP1 COX17 ZRANB2 NME2 ABCD3 CKAP4 DAD1 HNRNPC TUFM RPL12 LPP CHMP1A PDHA1 SEPTIN8 FN1 TAGLN VDAC1 DSTN ESYT1 AGPS RPS21 TMEM165 FHL2 RPN2 MSN RPS24 GALNT2 ILK PNP RAB8B LDHB MGST1 MLEC RPS18 RAC3 SCP2 SDCBP KRT13 NUDT21 SH3BGRL3 HYOU1 GLOD4 HP1BP3 CAT PPIA PA2G4 UQCRC1 ITIH2 A2M EEF2 HBA1 TOP2B SEC62 U2AF2 SSR4 VDAC3 H2AC14 AP1M1 PLG VASP LSS EDIL3 CAP1 TPM3 PPP5C AP3S1 EZR ATP1A1 EEF1G TRAP1 THYN1 FDXR DENR ETHE1 ANXA3 H2AC7 SFXN3 PSMD8 DNAJC13 RPS25 DCD HADHA HSPG2 ATP6V0D1 GC PLS3 AFP PTMA SUCLA2 MTCH2 ACSL3 SRP9 ACTN1 HMGB2 IDH2 HNRNPM TPM2 SQOR H2AC6 CLINT1 LMF2 ITIH3 ERGIC3 HSD17B12 SFN CYB5B YWHAH PBXIP1 STRAP HSDL2 YWHAE BRK1 APOC3 ERAP1 AKR1B1 RPN1 CD44 SYNCRIP PRDX6 SUCLG2 TPP2 GALE RPS15A PTTG1IP RHOA RAI14 UQCRC2 ACTN4 RHOC RPS11 HSP90B1 NIPSNAP3A COL1A2 AFG3L2 MOGS MYH10 NSUN2 HM13 ALB CPT1A ELOC CALM1 ABCF2 CAV2 UQCRFS1 RPS7 MAP1S PAFAH1B2 H2AC21 HSPD1 RPS15 IDH3A AHSG UCHL1 ANXA2 TPM1 PSMC3 HSPA5 HSP90AA1 ADAM15 HSD17B4 GLG1 NME1 NONO SNRPB2

Column: rmdopen-11-1-s004.xlsx-ATA_b_vs_HC-Protein_name
Genes (139): HEBP1 CLIC4 ESYT1 DENR IDH3A CPT1A RHOA UPF1 SFXN3 PRDX6 UQCRC2 RHOC UBE2K SCP2 MTCH2 RPN2 PA2G4 ABCD3 ACTN4 APOC3 UCHL1 VASP NME2 PLCG1 TPM4 ETHE1 HIP1R FN1 LSS CAV2 DCD PRDX4 ERAP1 PPP5C TRAP1 RPN1 NUDT21 EMC7 ARPC3 NONO RAB8B BRK1 NOMO2 FHL2 MYH10 PGAM1 SEPTIN8 EDIL3 AGPS AP3S1 TGM2 ATP5PD FUS TOP2B CALM1 GSTO1 IKBIP APMAP ANXA3 RAC3 ABCD2 PTTG1 NSUN2 DECR1 ITIH2 CENPU RDH11 TBCA AP1M1 GLOD4 VDAC3 THYN1 HYOU1 MBOAT7 CD44 LPP EEF2 ITIH3 DAD1 RGS11 HADHA TSPO EEF1G TUFM PSMD8 GALE ANXA2 MGST1 U2AF2 RAI14 ACSL3 AFP ACTN1 VDAC2 SFPQ HM13 MLEC CYB5B COMT B3GALT4 PDIA6 EMC1 H2AX VDAC1 COX17 MYH9 MAP1S SCN2A HMGB2 PML LMF2 CLINT1 RBM3 PECAM1 MBNL1 MOGS ILK SEC62 STRAP CKAP4 NCEH1 ATXN2 ABCF2 NME1 CAP1 PPIA LDHB ELOC HMGB1 TPP2 PTMA SQOR FHL3 UQCRC1 PLOD1 BCAP31 AHSG HSDL2 WBP2

Column: rmdopen-11-1-s004.xlsx-ATA_a_vs_HC-initial_alias; rmdopen-11-1-s004.xlsx-ATA_a_vs_HC-converted_alias_ENSEMBL_ID
Genes (705): GART ATIC ASPH NSDHL MACF1 PALM2AKAP2 AP2M1 SBDS SORBS3 ANP32A PTGES3 PEPD SUCLA2 RPL23A PRDX6 PIGK WARS1 PTPN1 SNRPD1 RPL28 TM4SF1 SLC3A2 RANBP1 ALDH2 PRMT1 ME2 PODXL CD59 ILF3 NSUN2 ACP1 NUCKS1 CAPZB CAPZA1 NIPSNAP3A TECR LGALS3 TMED1 COPS2 MSN FAM114A1 ACTN1 SLC25A3 HNRNPA3 SOD1 PARP1 HMGA1 EIF5A PCBD1 CD9 SRP54 AGK RPL38 LXN GSTP1 TWF2 SLC25A5 TXNRD1 RAB5B CHCHD3 TUBA1A SF1 BPNT1 PGLS CPT1A PON2 HMGB3 CTNNA2 NAE1 PSMB7 ENO1 RPS3 MYL12A RPS27L SRP9 RBMX DDX19B AK2 H1-0 DDX6 SMARCC2 FABP5 AP2A2 ADRM1 PEX11B RNH1 DYNC1I1 RAB10 SPTLC1 GALNT2 DCD BSG PRPF19 SSRP1 AP3M1 HCFC1 RPL17 MARCKS EIF2S1 CDH5 DYNC1H1 PLIN3 VARS1 GAPDH CSTB AFP ACTB TMSB10 NUCB2 UQCRH MAT2B CTSA MCM4 NME2 ANXA6 PRAF2 HNRNPM GSTM3 FLNA HMGN3 PPIB NACA RAC3 RBM12 PDIA6 MAPK3 OXCT1 EEF1A1 AP1B1 UBA3 LAMP1 PRDX4 DYNC1LI2 HARS1 TMSB4X DDX1 DDX39A PSMC3 G6PD GFPT1 XRCC5 GALNT1 GRHPR CUL4B XRCC6 EIF3F ACTR3 EIF4H COPE SUMO4 PGM2 ATP5F1B RPL6 CSDE1 PCNP TPM2 CYB5R3 UBQLN1 MATR3 PNP RAB8B PSMA2 PCBP1 P3H1 EIF3G EHD4 EEF1B2 H3C13 PDCD6 ATP13A1 P4HA1 ALYREF RPS4Y1 PSMD4 DNAJC8 STOML2 RPL3 SNRPB2 SND1 CNBP AP3S1 MIA3 MYO1C NNT SEC13 RPL15 DDX5 MARCKSL1 PGD SEC63 DYNLL1 LEF1 RAB2A SUCLG2 HDLBP RPL27A METAP2 YWHAB SAFB ALDH9A1 PSMA6 ETFA KPNA2 WDR1 DDAH1 MAP4 ENO2 DEK NUDT5 RPSA APOC3 QARS1 STT3A EPPK1 EIF3B VAT1 PDLIM1 HNRNPDL RPL11 DHX15 MIF CIRBP MBOAT7 COPA YBX1 RPL32 CAVIN3 RAN AHNAK DPYSL2 ACIN1 SEPTIN11 MGST1 FN1 H2AC14 AP2B1 SLIRP SNU13 AHCY ALDH1A1 ITIH2 AP2A1 HNRNPA1 SERPINH1 RPS12 PPIA H2BC21 H3-7 PLS3 TMEM205 VCP MAGT1 HSPE1 LMNA HNRNPA2B1 CNDP2 SCRN1 HSPB1 RPL37A P4HB PRDX5 FASN PBXIP1 COL4A2 ALB MANF IFI16 COPB2 ICAM2 REEP5 FLNC HMGB1 PSMD11 CLTA VCL CZIB HNRNPD PPP2CA LAP3 YWHAG TUBB3 NME1 DAD1 CHMP4B APRT CAVIN1 SNRPA1 API5 HMGA2 SLC16A3 NIBAN2 CDV3 ST13 CRIP2 TBCB PPP1CA DPM3 HNRNPA0 GNB4 RPS23 CLTCL1 STRAP PSMD1 PFN1 TALDO1 RCN3 USP14 HSPG2 H2BC9 CLTC NAP1L1 ECE1 EDIL3 TPT1 IDE LMNB2 PAPSS2 ANXA2 RAB7A RPS21 GLRX3 EIF3C PPM1F RSU1 ABHD10 S100A6 GPS1 CRK UBE2L3 ACOX1 NDUFB10 GDI1 PLG PDCD5 CANX CLIC1 HSPA4 NPEPPS EPB41L3 EIF3A CALM1 PDXK CAPN1 ADSS2 AP2S1 CIAPIN1 LIMS1 SUCLG1 GBA1 LTA4H SAMM50 ATXN10 GATA3 TMA7 IGF2R SH3BGRL3 IGF2BP3 PSMA4 UBE2V1 SNAP23 APP PRDX1 GFUS CNP SNRNP200 HNRNPUL2 DDB1 HNRNPF MYH10 SNX6 PRPS2 SF3A1 SRM DHCR7 RPS19 XPNPEP1 AHSG PEBP1 ALCAM BASP1 PTGR1 PPA1 MBNL1 ATP5ME NDUFS2 RARS1 CAST PFDN1 FKBP4 KRT78 GMPR2 PTMS UGDH SRSF1 NUMA1 VWF SAR1A NONO CORO1C YWHAQ SYNCRIP CD55 PRDX2 ABHD14B RCC2 TKT PGAM1 UROD B2M ACOT9 PSMC1 SERBP1 SF3A2 LAMC1 DKC1 GLO1 PYGB SPARC ERGIC3 PFKP ATP5PO COL4A1 TACO1 DNAJC10 PPA2 MYH4 ARHGDIA ILF2 CCT6A TUBA1B GTF2I TBCA NUCLEOLIN FLNB CBR1 U2AF2 RPL36A PDCD6IP DHX9 VAMP3 EIF4B NECTIN2 STAU1 RRAS2 RPL10 TMEM109 RPS25 FEN1 SRRT TUBA1C MYL6 TXNDC17 EIF4A1 MCM3 TUBB LASP1 DDX17 G3BP2 IQGAP1 LRRC47 CFL2 RPS10 UBA2 PLAA C1QBP RPL31 ANP32E PABPC4 BUB3 CACYBP RBM25 CCAR2 RPLP0 RHOA MAT2A CNN3 PLD3 SSR3 ATP5PB COL1A2 PFDN6 SERPINE1 ALDH7A1 SLC25A1 EFHD2 DTYMK RPS16 RPS3A EEF1G H2AC6 ITGB1 SUMO3 RPS15 UFM1 GIMAP1 CORO1B XPO1 MAPK1 APMAP RAB11A TMPO EEF1D GDI2 CCT6B SNRNP70 DNAJA2 GOT2 WWTR1 ADH5 HSP90AA1 PSMB2 PFKM RTN4 NUCB1 GPX4 STAM FAU DPP3 H1-10 OCIAD2 HMGN2 RPL27 RPS20 RPS27A PSMD3 RPL12 RPL22 MYH14 THBS1 CAV1 ZNF185 COPZ1 CPNE3 GLG1 RAVER1 TPI1 DDX46 FDXR RPLP2 GALE DDB2 BCAP29 TM9SF2 POFUT1 FKBP3 RPL26 RPL18 GSPT1 CCT2 TSLIG3A H3C1 CD81 ACOT7 CSNK2A1 IGF2BP1 DCTN2 UFD1 PSMD6 GGH CYCS RACK1 FBLIM1 TFRC CTNNB1 CCT4 CLIC4 PSMA7 SEC62 H2AC21 CTSC PTGS1 GALK1 RPL19 CALR STIP1 ATOX1 H2AC7 CLPTM1 EHD1 CARM1 RPS9 CCT7 SRSF3 PKM HMGN1 EIF3K CD44 GARS1 NANS CTSD ITIH3 COPB1 PFKL TPM4 H1-5 AP1M1 SF3B3 STMN1 MAPRE1 EHD3 RPS13 LRRC59 S100A11 HRAS EFTUD2 ARCN1 RPS15A PAK2 THRAP3 MAGOH CD151 MTPN NUDT21 NAPA GANAB BOLA2B NAP1L4 H2AX CNPY2 C3 ACTBL2 CSNK2B ACTN4 CCT5 PIR PSMF1 VPS35 HSP90AB1 RAB5A PABPC1 DCXR MVP SRSF5 TUFM TMED2 SERPINB9 LIMA1 GLB1 CAPZA2 ANXA1 HNRNPR PGRMC2 EIF1 RPL10A RPS6 AARS1 RANGAP1 PDLIM7 UCHL1 RRBP1 SCARB2 AKAP12 EIF6 AKR1A1 CPSF6 TPM1 ARPC2 YWHAH RCN2 TNPO1 ACO1 HSPA8 TCP1 SARS1 SEPTIN2 UQCRQ DBNL PUF60 MDH2 INF2 UBA1 KPNA1 DLST RHOC SEC23IP POLR2A LMNB1 VASP SPTBN1 KRT18 COPS6 BCAP31 GNG12 HPRT1 OTUB1 RPL34 ELAVL1 ANXA5 COX5A AP3B1 FSCN1 SRSF7 VPS26A DDT MGLL EIF2S3 SWAP70 EHD2 EEF2 PARVA BLVRA GRN ANPEP SEC61B CAND1

Column: rmdopen-11-1-s004.xlsx-ATA_a_vs_HC-Protein_name
Genes (370): PTGR1 H1-10 SUMO3 PRDX5 DCD ATP5PO NSUN2 SAFB B3GALT4 CNN3 CNPY2 NUCB2 FLNC GBA1 RAB10 CPSF6 CAND1 OTUB1 AFP TFRC UFM1 ATP5ME CD44 FLNA RBMX AHSG CBR1 EDIL3 PRPS2 PPIB PTMS DDX5 MTPN API5 TACO1 MVP TMED1 LASP1 AP2M1 SRSF7 ANXA5 RAB2A MANF MAGT1 AP3S1 CSNK2B SEC63 SEC13 PRDX2 ITIH2 LMNA CCAR2 STRAP NUMA1 LMNB1 GFPT1 CD81 SSRP1 MYH10 AP2A1 COX5A CNDP2 GRHPR PCNP ACTN4 XPO1 WDR1 PDCD6 DPP3 PPP2R1A ALYREF MYH14 PFDN1 PGAM1 SAMM50 MAP4 COPB2 APOC3 PSMD4 GANAB ECE1 CTSA AHCY RBM12 BASP1 VPS35 TUFM DDAH1 GALK1 EIF3C AGK EIF3G EEF1D COPZ1 SF3A1 BCAP31 RAB5A HMGN3 EIF3B CZIB PRPF19 DHX15 AP2B1 TBCB HSPB1 PEPD HMGA2 COPE RCN3 ASPH UQCRH FLNB MGLL PIR PODXL XRCC6 DEK NACA P3H1 PRAF2 STIP1 CCT6A NUCB1 SCRN1 RBM25 H1-0 CD59 RCN2 SRSF5 EIF3K PSMF1 EFHD2 GSTP1 CNBP CLIC1 FEN1 MYO1C STT3A BOLA2 GTF2I ATXN10 PABPC4 G3BP2 HNRNPF REEP5 PYGB FKBP4 RAB5B SNRPD1 ITIH3 EHD1 NONO ILF3 POLR2A EEF1G TECR GALE PIGK DDB2 SRSF1 BPNT1 PRDX6 VAMP3 DHCR7 RAB8B SAR1A U2AF2 EEF1B2 NUCKS1 ACOX1 SBDS IGF2R EIF3A UGDH CSDE1 EPPK1 SRSF3 CRIP2 COPB1 AP2A2 HNRNPM UCHL1 CRK EHD2 UBA3 PPIA SF3B3 APMAP PLIN3 RACK1 AP3B1 EIF1 CDV3 ELAVL1 GRN MACF1 UQCRQ PON2 PSMD6 INF2 CD55 BCAP29 TKT PRDX1 SLIRP HCFC1 CAPZB MBNL1 GMPR2 PAK2 LMNB2 ICAM2 TBCA HMGB1 LXN RTN4 ALDH2 VWF XRCC5 MATR3 CUL4B UFD1 GLRX3 MYL6 FSCN1 PDXK LAMC1 DDB1 SERPINE1 RSU1 ETFA EEF1A1 PFDN6 CAV1 PDCD5 NUDT5 VASP RAB7A LIMA1 PPP1CA STAU1 MAT2B ANXA2 PRMT1 EEF2 CD151 SPAG1 ALCAM PPM1F SEC62 PSMD1 STMN1 DDX6 P4HB CCN6 CENPU DDX46 SEPTIN11 RRAS2 FABP5 SNX6 MCM3 ATOX1 COPA MT-CYB AP1M1 AP3M1 GSTM3 UBA1 AP1B1 H2AX GGH HARS1 COPS6 DCXR PRDX4 NSDHL ADH5 STAM GPX4 TMA7 FN1 CYCS PCBP1 RCC2 CLIC4 MYH4 PARVA DDX1 LIMS1 MGST1 TMED2 ACTN1 HNRNPD CIRBP MCM4 CALR DAD1 PABPC1 MAP2 DPM3 ARPC2 ACOT9 ANXA1 HNRNPR CD9 DDX17 HMGN1 EHD4 FAS EIF3F C1QBP VAT1 PUF60 CSN2 SPTBN1 ARCN1 IDE PLD3 HMGA1 RBM5 BUB3 SND1 FKBP3 TPT1 AP2S1 DKC1 SUMO4 CALM1 EHD3 NME1 ACOT7 CPNE3 ANXA6 PGM2 ILF2 LAMP1 LEF1 CPT1A RHOA RHOC HPRT1 NME2 PARP1 S100A6 CARM1 DHX9 TXNRD1 ADRM1 G6PD RRBP1 WWTR1 PSMD3 SRRT PEBP1 DBNL RAN MIF HMGN2 NUDT21 RAC3 HMGB3 TWF2 MBOAT7 SF3A2 SRP54 DCTN2 VCL PDIA6 TNPO1

Column: rmdopen-11-1-s004.xlsx-ATA_b_vs_ATA_a-initial_alias
Genes (867): COTL1 MAPK3 HCFC1 PSMB6 CDC42 CAVIN3 ARPC2 DDX6 HADHB MT-ND5 TUBG2 APP CNPY2 UFD1 LIMA1 EEF1B2 TPD52L2 RAB6A NUP54 HMGB1 HMGCL GLUD1 SEL1L SF3B5 CHMP4B FARSB BCAP31 CRK PRKAR1A VPS16 FAU PMPCB ACOT9 UCHL3 NPM3 KDELR1 NDUFA5 ARHGEF7 GLRX5 MTHFD1 RALA DKC1 TRIOBP LYPLA2 LMNB2 NDUFA13 RPS24 CAPG AHNAK CAPZA2 RALY S100A8 SWAP70 PSMD6 PSMC4 SRSF7 COMT RTRAF ITGAV DDX19B TECR NUCKS1 SOD1 COX5B BGN MYH10 LAP3 ATP5MK RPS26 RRAGC NOP58 STMN1 JPT1 MTAP ABCF1 RBM3 GLS EHD4 TCP1 HEXB PSMA3 PEBP1 BZW2 KPNA1 ZNF22 FKBP9 C4A PLD3 CAV1 EZR TMSB10 AP2A1 PIR RELA ROCK2 STT3B PTMS SEPTIN8 RCN2 PTGES2 NAMPT PRPS1 HSP90B1 ERAP1 PYCR1 TPM3 GALNT2 EMG1 PRMT1 PPP1R18 UTRN PSAP ACTBL2 BLMH COX17 MRPL1 TIMM50 TMEM109 NECTIN2 ALDH7A1 CD9 CARM1 S100A10 PSMC3 NDUFA9 MT2A SERPINB9 TACC1 ATOX1 ZMPSTE24 DNAJC8 HSPB1 CUL4B DNAJA2 YWHAB ALDOA STOM ADIRF PSMB4 AGK UQCRB AFG3L2 CSTB PTTG1IP EIF3K ZNF207 CSNK2B NDUFA2 CACYBP UBA3 ITGA2 HSD17B4 RAB3GAP2 P3H3 LOXL2 AGPS DBNL PLOD2 CKAP4 EEF1E1 NDUFS8 CZIB NUCB2 ELAVL1 DNAJC13 RCC2 PIP4K2A DPYSL2 ATXN2L RPL23A HMGN4 MIA3 HSDL2 SUMF2 PABPC4 SNX1 FUBP3 IGF2BP2 H2AC6 HSPA6 STOML2 RPL21 H2AC7 VTA1 MAP7D1 CAPN1 NQO1 EPHA2 MXRA7 AHNAK2 SAP18 UBQLN1 ASPH FHL2 ATXN10 PYGL CYC1 LYZ P4HB NUCB1 SNRNP200 RRBP1 NAGK APRT CCT8 MMP14 PC RPL10A AHSA1 UGDH PCBD1 TPM4 RPL37A ARF1 BLVRA RAB8B CYCS RPS9 TMOD3 BPNT2 CANX MDH1 SEC23IP SERPINE1 RTN4 RO60 GATA3 UBXN1 DYNC1I1 ME2 SKP1 GLO1 PNPLA6 LSM8 SORBS3 CALM1 UGP2 EHD2 B2M TXNDC5 MYO5A WBP2 COPA HMOX1 POLDIP3 CKAP5 RAC2 CTPS1 GTF2I MYH4 RAB32 GLG1 SF3A2 RPL9 IST1 PELP1 TAGLN RANBP2 SLIRP EIF3B C1QBP SMS DPM3 CNN3 CPNE3 KARS1 LMNA CSE1L PARVA SEC11A ACOT13 COPS3 MAPRE2 MGST2 EEF1D PSMB2 TIMM9 COPS4 TOP2B GSTP1 CD55 RPS15A PTPN1 ACADVL FKBP5 PLIN3 TIMM13 GIPC1 ENO1 MAN2B1 ATP6V0D1 DHX15 ANPEP TRAP1 SNRPD2 RPS25 VDAC3 LRPPRC ELOB GATD3 LTF HNRNPUL1 CHMP1A HSPG2 RAB8A NDUFB10 IDH2 SRSF3 CLTC POLDIP2 ATP6V1H SRP19 FABP5 PICALM BASP1 BCLAF1 PAK2 MAP4 RAB5A RPL18A DBN1 RPL19 DCTN2 ATP5ME ADAM15 XPO1 BUB3 NAP1L4 MYH14 NUP88 VMP1 SNRPF ANP32E NUCLEOLIN ANXA2 SARS1 MGST3 CRIP2 UBE2M RAI14 GNB4 CNBP MRTO4 EIF3A HMGN1 HSPA5 IDH3G SPTBN1 ATP5IF1 LIMS1 PPP3CA IDH1 OAT CLTB HYOU1 CTNNA2 H1-4 PPP1R12A ROCK1 FHL1 ABHD10 ACO1 CORO1C RPL36 APEX1 RPL5 SLC39A7 COPB1 EIF4A3 COPS6 NDUFS1 G6PD GFUS MAP1B RPL13A IPO9 RAD23A UACA PYGB YARS1 DDX17 RAP1B AP1M1 PRKDC PCBP2 EFHD2 HDGF TMED9 VWF PPP2CB S100A9 MTREX FEN1 DNAJC10 ATP5F1B HSD17B2 H3-7 EIF2S3 ACTG1 RPS27A ATP1A1 RAB3D SLK ATP13A1 ABCF2 SNRPA1 EIF5B RPLP2 RNF126 ST13 SUN1 PRRC1 PARP1 MRPL37 AP3M1 SKIC8 YTHDF3 HSD17B10 ARPC3 MAGOH COL4A1 TMEM65 HRG LMF2 AZGP1 RPL8 HSPE1-MOB4 CD81 TALDO1 RPL4 LPCAT2 RHOB NUP50 EIF4A2 MAP2K1 PNP EIF4H STAT3 TNS1 CCAR2 CSRP1 BCAP29 CCT5 HNRNPA1 NDUFS2 STAM TKT TIAL1 YLPM1 FAM50A HNRNPF GNAI2 KPNA6 CPPED1 RRAS2 GPAA1 LMNB1 TMEM256 CTNNB1 NPM1 CALR DNAJB1 EIF2S2 CD151 UBE2D3 DYNLL1 FHL3 PAFAH1B1 COPE FKBP10 NDUFV1 TUBB MAP4K4 HMGN3 CLIP1 GNB1 AP2A2 UROD GATAD2B PTPN11 AP2S1 RUVBL2 STX7 RCN3 ERLIN2 PFKM OGDH ACOT7 DDX1 DYNC1H1 RPL13 HNRNPK CAVIN1 H3-3A AP1B1 PPIA CALD1 AHSG MYDGF GPX8 STIP1 SRSF4 DECR1 QARS1 VDAC2 DYSF EEA1 HMGA1 GIMAP1 RAB7A CYB5B IDH3B SFPQ MRPL24 KPNA2 NT5E PGD NUP35 TRIM25 FKBP3 PLCG1 RAB11FIP5 RAC3 ANP32A RPL22 PHF5A H1-10 OCIAD2 EPRS1 RPL7 EEF1G ISOC2 LPP FBLIM1 PARK7 PPP1CB PSMC2 HSD17B12 PRXL2A DAP GIT1 EPB41L3 YWHAH GSPT1 MLEC TOM1 RANBP1 SRP72 PALMD EIF1 LPCAT1 DTYMK SERPINH1 PAPSS2 HNRNPC HNRNPM SF3B2 PDIA6 SLC35B2 AP2M1 PGM2 RPL6 HSPA4 OCIAD1 RAD50 RPS15 ACAT2 RPS4X UPF1 SLC25A6 SRSF10 ITIH2 ACLY ADSS2 LGALS1 GPX4 RPLP1 ATP1B3 FASN MAP1S EHD1 CAV2 HBB MYBBP1A DBI QDPR PLOD1 RBX1 RBM8A PFDN2 RPS12 SNX12 PSMB3 CSDE1 LSM6 DSTN LAMTOR5 RHOA XRCC5 ATP6V1C1 PGM3 POFUT1 HNRNPA3 KLC1 HSPE1 CLTA ETHE1 CBR1 ARHGAP18 ARHGDIA ECE1 SLC25A5 PSMD7 EIF6 TUBB2A SRP14 ACTR3 MIX23 HNRNPD PSPC1 GOT2 HMGB2 CNDP2 TOMM22 SDF2 ADH5 PEX11B RPL27 MAPK1 NCLN API5 AKR1A1 TTN RPN2 UQCR10 HSPA8 LAMTOR2 CYB5R3 RRAGA AP3B1 HUWE1 COPB2 RPL28 ITGB5 TFRC ESYT1 SUPT16H ALDH9A1 CAVIN2 SVIL MAGT1 IARS1 EIF2S1 WDR1 FLNB SERF2 VCP LYPLA1 RPL38 FKBP2 SH3BGRL3 SMAD3 RAB21 S100A7 RBM39 SUPT5H EIF3G HNRNPA2B1 PDCD6IP METAP2 MDH2 TTYH3 PSMC5 ATP5PD NDUFS4 HDGFL3 HADHA PVR H1-3 FAM114A1 ARPP19 TCERG1 PCNP PPT1 HSPA9 PSMC1 MCM3 HNRNPAB SNX2 AHCYL1 SF1 FUBP1 CCT6A ADRM1 ANXA5 RSU1 SLC16A3 RPS3 ARCN1 EEF1A1 PCDH1 TBL1XR1 SRPRA BOLA2B YWHAZ NPC2 SAR1B VPS29 PSMD8 RPL26 S100A16 ERP44 CPSF6 ERP29 RSL1D1 RPSA ARHGDIB UQCRC1 SSRP1 PPP2CA PDIA4 THBS1 LSM2 HNRNPH2 HNRNPR GMPS RACK1 DDT SAMM50 DRG1 S100A13 DDB1 H3C1 EIF3C NAP1L1 LETM1 CD59 RAB18 NDUFS3 LUC7L TM4SF1 PSME3 CFL2 DYNC1LI2 PARP4 PSMD3 SMARCC2 HSPA1A AKR1B1 COPZ1 GAA PSMB7 SF3B1 P4HA2 CD44 ROMO1 SMC1A LSS BAX MACROH2A1 CAST ACIN1 RPL34 RAB5B UBA2 DDX39A CSNK2A1 EIF4A1 DHCR7 SAMHD1 DHX9 ANXA6 PITPNA FNDC3B UBE2N TRA2B DDX5 ANXA3 GSTM3 RPS27 TUBB3 YWHAG PGLS CCT6B TCOF1 RBMX PPIC NAPA PML MVP ACSL3 RPS8 UQCRFS1 EPPK1 POLR2B SLC29A1 RASIP1 ITGA5 ACTN1 ACTB PNN CIRBP NCKAP1 NES PSMD12 PYGM G3BP1 SEC61B SMARCA4 COPG1 PXDN PSMB5 EIF4G2 SUCLG2 U2AF1 GNAQ SNRNP40 ACTR1A CLPTM1 CLIC1 IGF2BP1 PCBP1 ANXA1 PLS3 ATP5PB SPRR1A CCT7 EMC7 DEK SYNCRIP HACD3 SPCS2 YTHDF2 MRPL15 BZW1 EHD3 NDRG1 VPS4B EIF3I EIF3F MGARP MYH9 THUMPD1 RPS17 DNM2 SAE1 CAPZA1 S100A11 HSPD1 ATP5F1A PUM2 TXNDC17 DDAH2 YWHAQ PLCB3 HNRNPA0 PPP1CA GNG5 ITGA6 ATP5PO RPS4Y1 PPIB GAR1 SEC24D GRPEL1 MACF1 NNT

Column: rmdopen-11-1-s004.xlsx-ATA_b_vs_ATA_a-converted_alias_ENSEMBL_ID
Genes (866): HMGN4 COPA BLMH DDX1 TOMM22 S100A9 MAPK1 GIPC1 DDAH2 MGST3 RPL37A RPL21 TTYH3 ISOC2 JPT1 ATXN10 CCT5 FARSB SOD1 MYH4 QARS1 ACSL3 DNAJA2 ZNF207 ARPC2 RAB8B SRPRA RPS27A FUBP1 RAB5A HEXB SUMF2 GIMAP1 ANXA2 PARVA FAM114A1 CD44 RAC2 HNRNPA2B1 SRP14 ANXA1 FAM50A LYPLA1 HSD17B10 EMC7 H2AC7 RPL36 HSPB1 RPL38 MLEC SMC1A PLD3 RPLP1 SNRPF LPP RPL7 ATP1A1 DYNC1H1 QDPR RELA FKBP5 PSMA3 KPNA2 HSPG2 TMSB10 SRSF10 PCBP1 PPP2CB YWHAQ EHD1 TMEM65 SVIL MAP7D1 PEX11B ANPEP EIF4H ACIN1 AKR1B1 HSPE1 RBM3 HMGN1 ADIRF CNBP TTN RBM8A ABCF1 AP1M1 S100A7 MAP4K4 EIF1 LSM2 CIRBP RPS4Y1 ACTN1 NCLN YWHAG NAPA DDT CD9 DNAJC10 PPP1R12A HSPA8 RPS15 GRPEL1 HACD3 HSPA1A IPO9 PSMB2 H1-10 GATA3 SAE1 PYGM TUBB2A EIF3A HDGFL3 SERF2 DNAJB1 DAP PDIA6 GIT1 TPM3 ITIH2 PSMD3 TAGLN METAP2 EEF1A1 POLR2B MAP1B TPD52L2 DNAJC8 CYB5B ATP6V0D1 TXNDC17 AFG3L2 MCM3 ALDH9A1 RPL27 FABP5 LRPPRC PYGL SARS1 VPS4B RPL34 DECR1 NDUFA2 SPCS2 EPPK1 MMP14 NUP50 CALM1 SLC35B2 SERPINB9 APRT ITGAV TRA2B ACOT9 MYDGF PSMD7 SNRPA1 DBNL UBA2 G3BP1 UCHL3 POFUT1 RPL4 PYCR1 DYSF CAPN1 EPB41L3 UROD EHD4 GMPS CCT7 HNRNPD RO60 PMPCB NT5E CTNNA2 DHX9 PCNP LIMS1 PVR ST13 TIMM50 CSDE1 SUN1 DDX5 ATP5IF1 PPIA ACLY YWHAZ EIF4A1 IDH3G LETM1 CCT8 SF3A2 CORO1C HNRNPM ARHGDIB CNDP2 RAP1B HMGA1 ATP5ME HMGB2 CDC42 TXNDC5 SYNCRIP GPX8 CRK MAP4 FEN1 ITGA2 STOML2 ATP5PB HSPA4 EIF2S1 BPNT2 BZW1 RPL19 HSPE1-MOB4 SNX2 PML RSU1 CNPY2 SEL1L CAVIN3 DPYSL2 ACADVL HNRNPK PPP2CA PGD SLC25A6 CD81 CKAP4 PGM2 KDELR1 GLRX5 RAB5B FHL2 AHNAK2 OAT FBLIM1 ETHE1 RAB3GAP2 DDX39A HNRNPA0 H3-7 APP TCERG1 PSMB3 SAR1B NAMPT ERP44 SERPINE1 GNAI2 NUP54 GNB1 ALDOA EEA1 IDH2 MYH14 RPN2 LIMA1 RUVBL2 EIF3B SWAP70 TIMM9 EIF2S2 PLCG1 CHMP1A NDUFA13 CLTB AGK PLIN3 UBQLN1 SPTBN1 HBB GLO1 PLOD1 TRIOBP PAFAH1B1 PPT1 PELP1 NDUFS4 CLIP1 TCOF1 GTF2I AHSG BASP1 RAB3D SRSF3 XPO1 H3C1 CHMP4B TMED9 RPS12 HSPA6 MRPL15 RAD50 TOM1 YTHDF2 CTNNB1 SNRPD2 ARHGEF7 ERLIN2 RPL13A MRPL37 RTN4 AP2M1 H1-3 BCAP29 HNRNPUL1 CARM1 SUPT5H HMGB1 COTL1 LMF2 PSMB6 CZIB EIF3F CPPED1 GOT2 TFRC VWF RACK1 SRP72 SLC25A5 ROCK1 TECR CKAP5 CAV2 PHF5A H2AC6 RAB8A CAST EIF3I MRPL1 UFD1 CFL2 HUWE1 NDUFA5 KPNA1 VCP ATP5F1B ATP5PD NAGK ITGA6 RAI14 PRKAR1A EEF1E1 IGF2BP1 PUM2 PFDN2 GFUS NUCB1 HDGF SNRNP40 HNRNPA3 GPAA1 HSDL2 PSMC2 ADH5 UQCRB PLOD2 STAT3 FASN HSPD1 PPIB COPB2 SF3B5 GALNT2 RAC3 MAPRE2 MYO5A LUC7L LPCAT2 SH3BGRL3 BCLAF1 PC AP2S1 S100A13 EIF4G2 SLK ENO1 ARPP19 SAMM50 DDX6 API5 PEBP1 MAPK3 SAMHD1 SKP1 GNAQ EIF4A2 SUPT16H ATP13A1 NECTIN2 RPL18A CLIC1 GLUD1 ARHGAP18 LMNB1 PARP1 LAMTOR5 COPE IGF2BP2 ATP6V1H TNS1 DDX17 EIF2S3 SEC61B SLC39A7 GLG1 ANP32A ANP32E RSL1D1 FHL3 RNF126 MTAP HMGN3 AP2A2 PGLS BGN PAPSS2 CD151 RANBP2 UBE2N SMS ANXA6 COL4A1 TKT MDH2 STMN1 MAP1S NPC2 PRMT1 PNN ABHD10 ACTG1 PIP4K2A CAPZA2 HNRNPR RAB21 SEPTIN8 DEK PPP1CA PNP IARS1 PRXL2A APEX1 BZW2 SLC29A1 RPS8 YARS1 VDAC2 LSM6 DDB1 MVP FUBP3 PPP3CA SMARCC2 VMP1 CAV1 TBL1XR1 CAVIN2 RHOA FHL1 SPRR1A WBP2 CCAR2 UPF1 ATOX1 DHCR7 SKIC8 CBR1 DYNC1LI2 KPNA6 VPS29 PTPN11 ACOT13 SAP18 GLS CSNK2B S100A8 HNRNPF NUCB2 FKBP9 DNM2 MAP2K1 HSD17B4 HNRNPAB RPS9 ADRM1 VDAC3 SF1 RAB18 SUCLG2 H1-4 POLDIP3 EPRS1 GATD3 GSPT1 CAPG AP1B1 PPIC CLTC RALA ROMO1 NOP58 DDX19B NDUFS2 TPM4 HADHA RPL5 ACTR3 GATAD2B TMOD3 ARPC3 EZR DCTN2 RTRAF SNX12 PARP4 ALDH7A1 U2AF1 C4A CANX ERAP1 HSPA5 PRRC1 CLTA COX17 CUL4B NDUFS8 TUBB NCKAP1 LMNA NDUFV1 NUCKS1 PTPN1 RAD23A CYB5R3 NAP1L1 EFHD2 DYNC1I1 AKR1A1 HADHB PSMC4 NPM1 HSD17B2 PSMC1 UGDH ACAT2 MGST2 BAX CSTB RPL10A RPS4X RPS27 RRAS2 AHSA1 NPM3 WDR1 CYC1 TM4SF1 SRSF7 DYNLL1 NNT ASPH FKBP10 LYZ RRAGA PPP1R18 PTMS PCDH1 YWHAB CLPTM1 DRG1 DPM3 HMGCL SERPINH1 CSE1L SRSF4 TCP1 ACTR1A UTRN GNG5 PSME3 MAGOH HSPA9 BOLA2B GSTM3 ANXA5 SF3B2 EIF5B PTTG1IP PSMD8 AHNAK ROCK2 GAR1 HSD17B12 PSMB5 ESYT1 TRIM25 KLC1 LSS MACF1 SORBS3 UQCRC1 YTHDF3 RPL13 PXDN RPS24 OCIAD2 AP3B1 DSTN CACYBP NDUFA9 UACA RAB11FIP5 PSMC5 B2M BLVRA MAN2B1 PRKDC ANXA3 EIF3G RAB32 VPS16 MRPL24 SNRNP200 UBA3 EIF3K COPS4 ELOB TIMM13 MTHFD1 MT2A CSRP1 SMAD3 TUBB3 PLS3 THBS1 LYPLA2 AZGP1 RRBP1 OCIAD1 ACO1 CNN3 RPL9 EEF1D RALY P4HA2 ATP1B3 CPNE3 HMOX1 IDH1 TOP2B THUMPD1 PYGB ECE1 PRPS1 GAA ADAM15 CSNK2A1 ADSS2 SFPQ NAP1L4 UBE2M TALDO1 UQCRFS1 COX5B CCT6B TACC1 PSPC1 ITGA5 EIF6 PDCD6IP PSAP MACROH2A1 H3-3A PIR SRP19 EEF1B2 RPL28 RANBP1 COMT FNDC3B AP3M1 S100A10 PSMB4 VTA1 SEC11A NDUFS3 MXRA7 LMNB2 PALMD XRCC5 KARS1 P3H3 LAP3 ACOT7 PARK7 RPS3 TRAP1 LAMTOR2 LPCAT1 NUCLEOLIN NDRG1 SLIRP ARHGDIA CD55 MYBBP1A RPS26 MYH9 PCBD1 GPX4 PTGES2 CALR SDF2 TMEM256 MRTO4 PGM3 ABCF2 PABPC4 G6PD PNPLA6 COPZ1 PITPNA ATP6V1C1 ATP5F1A DHX15 FAU FLNB PCBP2 POLDIP2 CALD1 STIP1 MIX23 SMARCA4 DKC1 COPG1 RCC2 NQO1 ZMPSTE24 UBXN1 SEC24D DBN1 CYCS RPL6 NUP88 RPS15A ATP5PO LSM8 LTF ERP29 NUP35 AGPS RCN2 ELAVL1 FKBP2 C1QBP RPL26 HSP90B1 COPS3 NDUFS1 GNB4 SLC16A3 EHD3 CAPZA1 UBE2D3 RPSA CRIP2 HNRNPA1 RHOB PFKM CTPS1 UQCR10 PPP1CB EIF4A3 RBX1 COPS6 MAGT1 RBM39 DBI OGDH CAVIN1 HYOU1 SEC23IP GSTP1 RCN3 PAK2 PLCB3 IDH3B TMEM109 SSRP1 RPL23A MTREX CCT6A PICALM SNX1 RBMX TIAL1 STAM HNRNPH2 PSMC3 NES CPSF6 RPS25 STOM ACTB EIF3C TUBG2 FKBP3 P4HB EPHA2 DNAJC13 LOXL2 IST1 YLPM1 ZNF22 MIA3 S100A11 BCAP31 NDUFB10 BUB3 HRG HNRNPC STX7 HCFC1 ATP5MK RPL8 ME2 RAB6A RAB7A EEF1G RPLP2 RPL22 AP2A1 PDIA4 SF3B1 EMG1 COPB1 S100A16 MYH10 CD59 PSMB7 PSMD12 LGALS1 YWHAH ACTBL2 ATXN2L UGP2 ARCN1 STT3B PSMD6 RRAGC MDH1 RASIP1 AHCYL1 ITGB5 MGARP DTYMK ARF1 EHD2 RPS17

Column: rmdopen-11-1-s004.xlsx-ATA_b_vs_ATA_a-Protein_name
Genes (466): HMGB3 SND1 TOMM22 NUDT5 SRP54 C1QBP SRP14 LMAN2 REEP5 ALYREF HCFC1 LIMS1 PRDX1 AP1B1 ASPH HMGB2 SUMO3 BAX ZMPSTE24 TBCB LSM6 HM13 EHD2 NSDHL CD59 HMGN3 PZP ADIRF TXNRD1 NPLOC4 PPM1F RAB2A ACLY MLEC HMGA2 UQCRH DDB1 MACF1 XRCC6 KPNB1 FN1 COX17 PSMD1 STIP1 EIF3G MYOF RTRAF ILF2 VDAC1 RAB10 HSD17B10 GNS PSPC1 IDE VAMP3 STAU1 RAB5A KRT84 SFXN3 RGS11 SEC13 ESYT1 FKBP4 TOP2B PARVA MAT2B LMNA BOLA2 PRDX6 OSBP SBDS MANF PRDX3 ARF1 TIPRL HSDL2 EIF3F GRHPR PRDX5 PDXK ATP5ME SCN2A COPB1 ATP5PO CZIB QDPR MATR3 ARPC3 LAMC1 PABPC1 FHL3 NONO IDH3B COPZ1 DDX5 PRPS2 UCHL1 HYOU1 VWF UGDH SF3A2 PON2 PEBP1 PABPC4 PGM1 BUB3 THYN1 SRRT CALD1 PAK2 ELAVL1 FLII PDIA6 HMGN1 XPO1 OTUB1 RCN1 DNM2 PHB1 HSPB1 VDAC3 PCNP PSMD7 ARCN1 CNDP2 KRT82 PRDX4 ELOB DDX1 AHSG USO1 CRK MCAM NUMA1 SNX6 MAP4 PYGB NOMO2 OAT ABCF1 MYH4 PPIB GGH PRDX2 FABP5 NAGK SYK CCT6A CYCS LMAN1 INF2 MVP ATXN10 H1-0 RBMX FKBP3 P4HB PGM3 EIF1 COPS4 RPN1 AP3M1 SF3B3 PIGK RCN2 HDGF RRAS2 EEF1B2 CNPY2 STX7 CALR SEPTIN11 SEPTIN9 TPM4 PECAM1 ANXA5 STAM AP2A2 COPB2 LPP DECR1 ERAP1 MCM3 JAGN1 CIRBP DYSF CDC42 DBNL AHSA1 PLD3 DKC1 SRSF2 GLRX3 EMC7 RRM1 ERP29 PSMD8 C6orf58 FAS TRAP1 ANXA1 RAB6A EHD1 UPF1 NUP88 EHD4 PPIA DCTN2 PTTG1 ACTN1 PSMD3 AGPS NAA15 PHF5A NPC2 HK1 ANXA2 AP2S1 LAMP1 DDX6 ANXA6 PLOD2 MCM6 CD9 NACA DDX17 API5 SRSF3 SFPQ EPPK1 AP2M1 HNRNPK CKAP5 COPE RAB5B PSMD9 RAB7A HEBP1 PALLD KRT83 RRBP1 CD81 CD55 CAPG POLR2A SLIRP KRT7 TWF2 P3H1 MTCH2 STT3B LASP1 PLEC SUMO4 HNRNPM SRSF9 CNBP CPNE3 FUS LSM12 RSU1 EIF3K CNN3 CKAP4 ACTG1 P4HA2 CUL4B PHGDH GLOD4 IGF2R COPS6 APEX1 CAV2 MYDGF CSNK2B KTN1 U2AF2 FUBP1 SAMM50 CYB5B SUMO1 ICAM2 RDH11 ADH5 PRMT1 ABCF2 TIMM9 G3BP2 PTGR1 LDHB GRN EIF3I ABCD2 DHCR7 ACOT7 TFRC NUCKS1 PEPD DDOST VAT1 AP2A1 AGK RBM8A AP1M1 GSTP1 FEN1 KRT85 IDH3A PSMD6 VDAC2 SP100 SQOR SNRPD1 NHP2 ECE1 TPP2 EEF1A1 CSRP1 EFHD2 RBM5 WDR77 LDHA CCAR2 BCAP29 CBR1 PTMA RCC2 ACOT9 EIF3B MYO1C BLMH COMT RAI14 AP3B1 TMED2 VASP PFDN6 RACK1 DDAH2 NAA10 GSTM3 RPN2 CSN3 LMNB1 LEF1 EIF3C ACSL3 CARM1 MGST1 EIF3A ETHE1 RBM3 H1-10 TNPO1 PRPF19 DHX9 TPT1 PGM2 FHL1 CLIC1 SURF4 RAN HPRT1 BASP1 HNRNPD RHOC PVR RTN4 SEPTIN7 FSCN1 MT-CYB LIMA1 CLIP1 GFPT1 SRPRB CRIP2 LMNB2 SERPINE1 ANXA3 COX5B DPM3 STMN1 PPP1R12A SFXN1 HARS1 SCRN1 CTSA TRA2B NAMPT EEF1D DHX15 UBA1 WDR1 CD44 NCEH1 H2AZ2 ROMO1 FLOT1 EEF1G BCAP31 LUC7L COPG1 GNAI2 UQCRC2 DRG1 ADRM1 PDCD5 PLOD1 ALDOA GANAB OXSR1 TMED7 RAB8A LAMB1 PSMD4 SMAD3 SAFB ATP5PD COTL1 DEK RCN3 EPHA2 ATOX1 GMPR2 CD151 PSMD2 KRT81 NPM1 NUCB2 FHL2 CCN6 RAC2 GALK1 SEPTIN8 XRCC5 CAV1 PUF60 PCBP1 MTPN COPA UQCRC1 LXN ACTB HADHA HMGN2 PSME3 CPSF6 PPIC NOP58 S100A6 G6PD HADHB IST1 HMGA1 ERP44 CSDE1 CALM1 MCM2 PTMS HNRNPL EHD3 ARPC2 MIF GPX1 EEA1 TACO1

Column: rmdopen-11-1-s004.xlsx-ACA_vs_HC-initial_alias
Genes (146): PTBP1 SEC23IP VDAC2 TUBB4A TAGLN2 TUFM PLOD1 MDH1 ATP5PB FUS TRA2A RPS8 KPNB1 PDIA4 TUBB4B TUBB6 EMG1 HMGB1 RAC3 GLG1 AP3S1 PURB CPD CPT1A RPS7 NSUN2 UQCRC2 THYN1 TPP2 LDHA SAFB ARHGDIA RAC2 RPS15 MT-ND5 SND1 PFKM MSN RUVBL1 VDAC3 COXFA4 ANXA1 RPS18 GPX4 HSP90B1 MCM4 FDXR ATP2A2 TGM2 CAP1 PDIA6 NPM1 ITGAV ZYX DAD1 CDV3 ACTR2 TSPAN6 TPM2 PAFAH1B2 VCP RAB8B HBA1 SEC62 HSPA5 CSTA HNRNPK DCD NUP93 CIRBP HSPG2 CAT YWHAZ DBI TPM3 PNN LEMD2 SUCLA2 KRT13 RPS21 SRSF7 AIMP1 RPS11 PSMA6 CTSL IDH3A RPS27 LDHB NSF PTTG1IP SSR4 PA2G4 CAV2 SFPQ MTCH2 PPP5C RPL3 RBM3 HNRNPD EIF5A PGAM1 GAPDH NOMO2 APEX1 PLG VDAC1 TAGLN EEF1A1 EEF2 FLOT1 RPS26 GNG5 ENO2 MAGOH APMAP DENR FHL3 ILF3 MYH9 SUCLG2 TPM4 MLEC RBX1 PBXIP1 CIAPIN1 BCAP31 UCHL1 HNRNPM C3 COL1A2 LUC7L3 PLS3 TPI1 PRDX3 RPS24 RPLP0 RHOA ATP5PD MAP1S PSMD14 SNRPD2 ENO1 NAGA CTNND1 PCBP1 MYL6

Column: rmdopen-11-1-s004.xlsx-ACA_vs_HC-converted_alias_ENSEMBL_ID
Genes (144): SSR4 ATP2A2 MAGOH TPM2 ENO1 GPX4 RPS15 MYL6 THYN1 PNN MSN TGM2 PFKM CAT VDAC1 DAD1 SRSF7 KPNB1 RUVBL1 CPT1A FLOT1 MYH9 PAFAH1B2 TAGLN SUCLG2 LDHA PGAM1 CDV3 HMGB1 PSMA6 GAPDH KRT13 HSPG2 COL1A2 AIMP1 UQCRC2 C3 DENR CAV2 VCP TPM4 MDH1 YWHAZ VDAC2 ZYX RPS27 SEC23IP ILF3 NUP93 HSPA5 SND1 FDXR EEF1A1 AP3S1 PSMD14 LEMD2 PA2G4 SAFB EMG1 TPP2 PPP5C CTNND1 PDIA6 COXFA4 RHOA HNRNPD RAC2 MLEC ARHGDIA RBX1 APEX1 MTCH2 BCAP31 DCD SFPQ EEF2 CPD TSPAN6 ANXA1 PLG PCBP1 ITGAV APMAP GLG1 RPS11 NSUN2 RPL3 CIRBP RPS21 ATP5PB ACTR2 TPM3 EIF5A HBA1 UCHL1 FUS PRDX3 RPS24 RPS8 TUFM CSTA PDIA4 PLS3 SUCLA2 CAP1 DBI NPM1 HNRNPK TUBB6 CTSL RAC3 RPLP0 RPS26 HSP90B1 IDH3A RPS7 PURB GNG5 TAGLN2 RBM3 TRA2A MCM4 NSF HNRNPM LUC7L3 PTBP1 CIAPIN1 ATP5PD TUBB4B TUBB4A NAGA RPS18 LDHB PTTG1IP TPI1 PBXIP1 ENO2 VDAC3 SNRPD2 SEC62 RAB8B FHL3 PLOD1 MAP1S

Column: rmdopen-11-1-s004.xlsx-ACA_vs_HC-Protein_name
Genes (83): MAP1S SAFB MYL6 VDAC1 NOMO2 PRDX3 EEF2 SRSF7 APMAP KPNB1 FUS LEMD2 CAV2 IDH3A NSF HNRNPM CDV3 MLEC RGS11 SCN2A FHL3 CPT1A VDAC3 UQCRC2 TPM4 THYN1 RAC3 CIRBP DCD TUFM ANXA1 SNRPD2 CPT1C PLOD1 PCBP1 SFPQ AP3S1 PDIA6 LDHA AIMP1 GPX4 CENPU EMG1 RBM3 NPM1 ILF3 PA2G4 HMGB1 MCM4 UCHL1 SPAG1 SEC62 RAC2 DAD1 ZYX TPP2 RHOA MYH9 PTBP1 NUP93 VDAC2 RBX1 SND1 APEX1 TRA2A DENR LDHB CAP1 ATP5PD HNRNPK MTCH2 PDIA4 PTTG1 FLOT1 TGM2 EEF1A1 HNRNPD PURB NSUN2 PGAM1 RAB8B PPP5C BCAP31
